Paper: PMC9830435
Source: Rummagene, which extracts columns of genes from supplementary tables. Genes are given as human symbols even where the study used another organism, and not in the table's order.

Column: thnov13p0849s1.pdf-1-OCC
Caption: Supplementary figures and tables  Click here for additional data file
Genes (7): TFEB, TJP1, LAMP1, MAP1LC3A, BAX, CTSD, LAMP2
